Paper: PMC13578981
Source: Rummagene, which extracts columns of genes from supplementary tables. Genes are given as human symbols even where the study used another organism, and not in the table's order.

Column: mmc2.docx-2-Supplementary_Table_S3_The_module_genes_of_CRSwNP
Genes (715): ABCC9, ABI3, ACAA2, ACP5, ADA, ADA2, ADAM19, ADAM33, ADAM8, ADAMDEC1, ADAMTS12, ADAMTS15, ADAMTS2, ADAMTSL4, ADAP2, ADCY7, ADGRE2, ADGRG5, ADORA2A, ADORA3, ADRA2A, AEBP1, AIF1, AIM2, AK5, ALOX5, ALOX5AP, AMPH, ANKRD44, ANTXR2, AOAH, APBA2, APBB1IP, APELA, ARHGAP15, ARHGAP25, ARHGAP30, ARHGAP4, ARHGAP45, ARHGAP9, ARHGDIB, ARHGEF6, ARID3A, ARL11, ARL4C, ARRB2, ARSB, ATP8B4, BANK1, BARX1, BCL2A1, BGN, BIN2, BLK, BNC2, BTK, BTLA, C11orf21, C16orf54, C19orf38, C1QA, C1QB, C1QC, C1R, C1S, C1orf162, C3, C3AR1, C4A, C4B, C5AR1, C5orf58, CACNA1C, CARD11, CARD8, CARD9, CASS4, CCDC152, CCDC8, CCDC80, CCL11, CCL5, CCN4, CCND2, CCR1, CCR2, CCR5, CCR6, CCR7, CD163, CD163L1, CD180, CD19, CD1C, CD1D, CD1E, CD2, CD209, CD22, CD244, CD247, CD248, CD27, CD28, CD300A, CD300C, CD300E, CD300LB, CD300LF, CD33, CD37, CD3D, CD3E, CD3G, CD4, CD40LG, CD48, CD52, CD53, CD6, CD68, CD72, CD74, CD79B, CD84, CD86, CD8A, CD8B, CD96, CDH11, CEACAM21, CEACAM3, CELF2, CERCAM, CFI, CFP, CHGB, CHN1, CHRD, CHST11, CHST15, CIITA, CKLF, CKLF-CMTM1, CLDN11, CLDN5, CLEC10A, CLEC11A, CLEC12A, CLEC4A, CLEC7A, CLECL1, CLIP3, CLMP, CMA1, CMKLR1, CMTM3, CNTN4, COL10A1, COL11A1, COL12A1, COL15A1, COL16A1, COL1A1, COL1A2, COL26A1, COL3A1, COL4A1, COL5A1, COL5A2, COL6A1, COL6A2, COL6A3, COL8A1, COL8A2, COLEC12, CORO1A, CPA3, CPT1C, CPVL, CPXM1, CPXM2, CPZ, CR1, CRABP2, CRISPLD2, CSF1R, CSF2RA, CSF2RB, CSF3R, CSGALNACT2, CSK, CST7, CTSG, CTSK, CX3CR1, CXCL17, CXCR1, CXCR2, CXCR3, CXCR6, CYBB, CYBC1, CYSLTR1, CYTH3, CYTH4, CYTIP, DAB2, DCN, DLL4, DNM1, DOCK10, DOCK11, DOCK2, DOCK8, DOK2, DOK3, DPEP2, DPP6, DYSF, EDIL3, EFEMP1, EFEMP2, EIF4EBP1, EMILIN1, EMP3, ENPEP, ENPP2, EVI2A, EVI2B, F13A1, FADS1, FADS2, FAM3B, FAM78A, FAP, FASLG, FBLN1, FBLN5, FBN1, FCER1G, FCER2, FCGR1A, FCGR2A, FCGR2B, FCGR2C, FCGR3A, FCGR3B, FCGRT, FCHO1, FCMR, FCN1, FCRL1, FCRL2, FCRL3, FCRL6, FCRLA, FERMT3, FFAR2, FGD2, FGD3, FGF14, FGF7, FGL2, FGR, FKBP10, FLT3, FMN2, FN1, FNDC1, FOLR2, FPR1, FPR3, FSTL1, FSTL3, FYB1, FYN, FZD2, GAB3, GAPT, GATA2, GFRA2, GIMAP1, GIMAP2, GJA1, GJA5, GLI1, GLIPR1, GLT8D2, GMFG, GMIP, GNAO1, GNG2, GPR132, GPR171, GPR174, GPR176, GPR183, GPR34, GPR65, GPSM1, GPSM3, GRAP2, GREM1, GREM2, GRIA3, GSC, GZMA, GZMH, GZMK, GZMM, HAVCR2, HCK, HCLS1, HCST, HDC, HEG1, HEPH, HK3, HLA-DMA, HLA-DMB, HLA-DOA, HLA-DPA1, HLA-DPB1, HLA-DQB2, HLA-DRA, HLA-DRB1, HMCN1, HMOX1, HRH1, HRH2, HTRA3, HVCN1, ICAM3, IDO1, IFFO1, IGF1, IGF2, IGFLR1, IGSF6, IKZF1, IKZF3, IL10, IL10RA, IL12RB1, IL16, IL21R, IL27RA, IL2RA, IL2RB, IL2RG, IL32, IL3RA, IL4I1, IL7R, INHBA, INPP5D, INS-IGF2, IRAG2, IRF5, IRF8, ISLR, ITGA11, ITGA4, ITGAL, ITGAM, ITGAX, ITGB2, ITGB7, ITGBL1, ITK, JAK3, JAML, KCNAB2, KCNE4, KCNIP1, KCNJ8, KIF26B, KIF5C, KLF12, KLHDC7B, KLRB1, KLRC4-KLRK1, KLRG1, KLRK1, KMO, LAIR1, LAMP5, LAPTM5, LAT, LAT2, LCK, LCP1, LCP2, LGALS1, LGMN, LHFPL7, LILRA1, LILRA5, LILRA6, LILRB1, LILRB2, LILRB3, LILRB4, LILRB5, LIMD2, LOXL2, LOXL3, LPCAT1, LPXN, LRP2, LRRC25, LSP1, LST1, LTB, LTBP2, LUM, LY86, LY9, LYPD6, LYVE1, MAB21L1, MAP1LC3C, MAP4K1, MARCHF1, MARCO, MATN3, MEF2C, MFNG, MGARP, MICB, MICOS10-NBL1, MILR1, MMD, MMP19, MMP2, MNDA, MPEG1, MPP1, MRC1, MRC2, MS4A1, MS4A14, MS4A2, MS4A4A, MS4A6A, MS4A7, MSC, MSR1, MXRA5, MXRA8, MYL3, MYO1F, MYO1G, MYO7A, NAALADL1, NABP1, NBL1, NCAM1, NCF1, NCF2, NCF4, NCKAP1L, NFAM1, NFATC4, NFE2, NID1, NID2, NKD1, NLRC4, NLRP3, NOX4, NPL, NREP, NRROS, NTAN1, NTM, NTRK1, NUP210, NXPE3, OLFM2, OLFML2B, OLFML3, OSCAR, OTULINL, P2RX1, P2RX5, P2RY10, P2RY13, P2RY8, P4HA3, PAG1, PAPPA, PARP15, PARVB, PARVG, PCED1B, PCOLCE, PDCD1LG2, PDE7B, PDGFRA, PDGFRB, PHACTR1, PIEZO2, PIK3CD, PIK3CG, PIK3R5, PIK3R6, PILRA, PIM2, PKN1, PLA1A, PLA2G7, PLCB2, PLCG2, PLCL2, PLD4, PLEK, PLXNC1, PODNL1, POSTN, PPP1R18, PRAM1, PREX1, PRF1, PRKCB, PRKCQ, PSTPIP1, PTAFR, PTGDR, PTGS1, PTH1R, PTP4A3, PTPN22, PTPN6, PTPN7, PTPRC, PTPRCAP, PVRIG, PXDN, PYHIN1, RAB3IL1, RAB42, RAB8B, RAC2, RASGRF2, RASGRP4, RASL11B, RASSF2, RASSF4, RASSF5, RCN3, RCSD1, RELT, RESF1, RFLNB, RGS18, RGS19, RHBDF2, RHEX, RHOF, RHOH, RIN3, RNASE2, RNASE6, RNF150, RNF166, ROBO2, ROBO3, ROR2, RSPO1, RUBCNL, S1PR4, SAMD3, SAMD5, SAMSN1, SASH3, SCG2, SCIMP, SCML4, SDC3, SELENOP, SELL, SELP, SELPLG, SEMA4D, SEPTIN1, SEPTIN11, SEPTIN6, SERPINA1, SERPINB9, SERPINH1, SFRP2, SH2D1A, SH2D2A, SH2D3C, SIGLEC1, SIGLEC10, SIGLEC5, SIGLEC7, SIGLEC9, SIRPB1, SIRPB2, SIRPG, SIT1, SKAP2, SLA, SLA2, SLAMF1, SLAMF6, SLAMF8, SLC11A1, SLC2A5, SLC2A6, SLC38A11, SLC7A7, SLCO2B1, SLFN12L, SMAP2, SMIM35, SMOC2, SNAI3, SNX10, SNX20, SP110, SP140, SPARC, SPI1, SPIB, SPN, SPOCK1, SPOCK2, SPON1, SRGN, SSH2, ST6GAL2, STAB1, STAMBPL1, STARD5, STAT4, STK10, STMN3, SULF1, SUSD3, SYK, SYT11, TAGAP, TARP, TASL, TBC1D10C, TBX3, TBXAS1, TDO2, TENM3, TESPA1, TFAP2B, TFEC, TGFBI, TGM2, THBS2, THEMIS, THEMIS2, THY1, TIPE2, TLR10, TLR4, TLR7, TLR8, TMC8, TMEM106A, TMEM119, TMEM130, TMEM156, TMEM176A, TMEM176B, TMEM204, TMEM273, TMIGD3, TNFAIP6, TNFRSF10C, TNFRSF1B, TNFRSF6B, TNFSF13B, TNFSF14, TNFSF8, TNS3, TOX, TRAF1, TRAF3IP3, TRAM2, TRAPPC3L, TRAT1, TREML2, TRPM2, TRPV2, TSPAN11, TSPAN32, TSPAN4, TYROBP, UBASH3A, UBD, UBL4B, UNC13D, VCAM1, VCAN, VIM, VOPP1, VSIG4, VSIR, WAS, WDFY4, WIPF1, XPNPEP2, ZAP70, ZNF366
